Gene lists read by software from the paper's tables and supplementary files (Rummagene). Names were converted to human gene symbols, whatever the organism studied; row order is not kept.

Genes (7): ADAMTS13, LIF, SELPLG, CXCL11, TRRAP, CCL24, CLEC4C
Column: v1.xml-Table_2-Unnamed_0; v1.xml-Table_2-Unnamed_5

Paper: PMC8670564
